Paper: PMC9723444
Source: Rummagene, which extracts columns of genes from supplementary tables. Genes are given as human symbols even where the study used another organism, and not in the table's order.

Column: Table_2.xlsx-A_B-Gene
Caption: in Head and neck group compared with Mikulicz group or Retroperitoneal aorta group ( **Table S2**)  DEPs identified in the comparisons between IgG4-RD with four subgroups  Click here for additional data file
Genes (51): ACAT1 ACTR3 AMY1A ATP6V1E1 B4GALT1 BAG3 BPGM COL6A2 CTSL DEF6 DMBT1 DPP3 ERH ETFA FAH FH GALT GDI1 GLCE GLOD4 H1-3 H2BC21 HDAC2 HEXA HMGA1 HSPE1 LAD1 MAP1S MAPRE1 PARK7 PFAS PGM2 PGM3 PLAUR PODXL PPIC PPP3CB PTGR1 RAB11FIP1 RAB18 RACK1 SDC1 SEPTIN2 SERPINB5 SLC38A10 TFG UBA6 UGDH USP5 VSIG10L YWHAE

Column: Table_2.xlsx-A_C-Gene
Genes (137): ACAP2 ACP3 ACYP2 ADSS2 ALDH16A1 AMBP ANP32A APRT ARG1 ARHGAP25 ASL BAG3 BASP1 BLMH BPGM BPIFB1 BPIFB2 CADM4 CAPZB CBR1 CLU COL6A2 CORO7 CPD CPE CRNN DAG1 DCD DDR1 DIAPH1 DNAJC8 DPP3 EEA1 EFHD2 EGF EHD1 EIF3A ERO1B F5 FAT2 FBP1 FCGR3A FCN1 FEN1 FH FKBP1A FOLR1 FUT6 GBA1 GET4 GNPDA1 GNS GOLM1 GPLD1 GRB2 GRIPAP1 GSTO1 HACD3 HCK HIP1 HK1 HK3 HMGN2 HNRNPA1 HNRNPL HSD17B4 HSP90AB1 HSPA13 HSPA8 HTN1 IMPA1 IPO9 ITIH1 LAMC1 LRRFIP1 LSM4 LSR MAGOHB MAMDC2 MARK2 MAT2A MGAT1 MMP25 MOB1A MPO MSLN MTHFD1 MYH14 MYH9 NAPA NDE1 NIT2 NUDC NUDT16 OLA1 PAFAH1B1 PAFAH1B3 PARK7 PARVG PEPD PGM1 PGM3 PIK3R1 PITHD1 PODXL PPM1L PRELP PROS1 PSMA4 PTPA PTPN6 PTPRC RAB32 RAB44 RAB6A RETN RO60 ROCK1 RPIA RPL10A RPS8 RSU1 SEPTIN2 SERPINI1 SLK SND1 SRP14 STK26 TFG TINAGL1 TPM3 TXNRD1 UBE2M VPS35 VSIG10L WARS1 YWHAB

Column: Table_2.xlsx-A_D-Gene
Genes (26): ALDH16A1 BPGM CALML5 CDH1 CLN5 CTSD DAG1 ENDOU FAM3D FGB FGG HNRNPL HSPA8 HSPE1 IFI16 LSR MARK2 MOGS NUDC PGM2 PRSS23 PSMA4 PTGR1 TMEM40 UAP1 USP47

Column: Table_2.xlsx-B_C-Gene
Genes (34): ACAP2 AMBP BPI CA2 CASP14 CHAD CRNN DCXR DEFA3 DIAPH1 EEA1 F11R FCN1 GATD1 H4C1 HACD3 HSPE1 LMNA LSM4 LTF MAGOHB NIT2 NPC2 PAK2 PECAM1 PRKAR1A RAB3D RDX RETN SPRR3 TIMP2 TINAGL1 TOR1B UGDH

Column: Table_2.xlsx-B_D-Gene
Genes (38): ADAM10 ANXA1 AP1S2 APBB1IP CARD16 CPB2 CST2 DEF6 ETFA FAH FBP2 FGB FGG FN1 GALNS GDI1 GLCE HCLS1 HSPA13 HSPA6 HSPE1 IFI16 LGMN MAPRE2 MBTPS1 MIEN1 MOGS MPST NADK NSF PKM PPIC PTMA TP53I3 TUBB4B TYMP UGDH VAMP8

Column: Table_2.xlsx-C_D-Gene
Genes (100): A1BG ACAP2 ADH7 AGTRAP AIF1 AKR1B10 ANP32A ANXA6 APEX1 AQP5 ARHGAP25 ARHGDIB ASL BLVRA BPGM BST1 C2 CALML5 CASP14 CDH1 COL6A2 CORO1C CORO7 CP CPD CPE CRNN CTSF DCD DCXR DNAJB1 DNAJC3 DNAJC8 EFHD2 ERO1B F5 FCN1 FERMT3 FGA FGB FOLR1 GALNS GATD1 GBA1 GNB1 GRB2 GRIP1 GRIPAP1 GSR GSTO1 H1-2 HK3 HMGN1 HMGN2 HSD17B4 HSPA13 HSPE1 IPO9 ITGAM LGMN LSM4 LTF MAPK14 MAPRE2 MGAT1 MMP8 MNDA MOB1A MPO MPST MSRA MUC1 MUC16 NADK NDE1 NSF OLA1 OLFM4 PAFAH1B3 PARVG PRPF19 PYCARD RHOC S100A4 S100A9 SERPINB4 SND1 SRP14 STK26 STK38 TALDO1 TF TINAGL1 TP53I3 TYMP UAP1 UBE2M VAMP8 VNN1 WARS1

Column: Table_4.xlsx-Table_S4-Gene
Caption: DEPs detected in plasma than those in saliva (295 up-regulated and 188 down-regulated) ( **Table S4**)  DEPs identified in the comparisons between IgG4-RD and HC  Click here for additional data file
Genes (758): A1BG A2M AARS1 ABHD4 ACTA1 ACTG1 ACTN1 ACTN4 ACTR1A ACY1 ADAM15 ADAMTS10 ADAMTS13 ADD1 ADD3 ADH1A ADH4 ADIPOQ ADSL AFM AGL AGT AHSG AK1 AKR7A2 ALDH1A1 ALDOA ALOX12 AMBP AMPD2 ANG ANGPTL3 ANGPTL4 ANGPTL6 ANGPTL8 ANKRD31 ANTXR2 ANXA11 ANXA7 APCS APEH APMAP APOA1 APOA2 APOA4 APOA5 APOB APOC1 APOC2 APOC3 APOC4 APOD APOE APOF APOH APOL1 APOM APPL2 ARF1 ARHGAP1 ARHGAP18 ARHGAP45 ARHGDIA ARL8A ARPC2 ARPC4 ASGR2 ASL ASPN ATP6V1A ATP6V1D ATRN AURKB AZGP1 B2M BCHE BHMT BID BIN2 BLVRA BMP1 BOLA2 BPIFB1 BRCA2 BTD BTK C1QA C1QB C1QC C1R C1RL C1S C2 C3 C4A C4B C4BPA C4BPB C5 C6 C7 C8A C8B C8G C9 CALD1 CALM3 CALR CALU CAMP CAND1 CAP1 CAPN1 CAPN2 CAPNS1 CAPZA2 CAPZB CAT CAVIN2 CCL18 CCL5 CCN5 CCT2 CCT3 CCT4 CCT5 CCT6A CCT7 CCT8 CCZ1 CD14 CD5L CDC37 CDH1 CDH11 CDH13 CDH17 CDH5 CDH6 CDK5RAP3 CELF2 CEMIP CETP CFB CFD CFH CFHR1 CFHR2 CFHR3 CFHR4 CFHR5 CFI CFL1 CFP CHGA CHMP2A CILP CKAP5 CLEC4M CLIC1 CLIP1 CLSTN1 CLTC CLU CNDP1 CNN2 CNPY2 COL18A1 COL6A3 COLEC10 COLEC11 COMP COPA COPB1 COPS6 COPS8 CORO1A CORO1C CP CPB2 CPN2 CPQ CPS1 CRP CRTAC1 CSE1L CSRP1 CST3 CTSF CTSL CTTN CUTA DAB2 DAPP1 DARS1 DAZAP1 DBH DBNL DCD DCTN1 DCTN2 DCXR DDB1 DDI2 DDT DDX6 DGKG DIAPH1 DKC1 DMTN DNAJC3 DNM1L DNM2 DOK2 DPYSL2 DSC2 DSG2 DSTN DUSP3 ECM1 ECM2 EEF1B2 EEF1E1 EEF1G EFEMP1 EFEMP2 EFHD2 EHD1 EHD3 EIF2S1 EIF2S2 EIF2S3B EIF3E EIF4A1 EIF4G1 EIF4G2 EIF5A ELOB ENO1 ENO3 ENSA EXOC3L4 F10 F11 F12 F13A1 F13B F2 F5 F7 F8 F9 FAM111B FASN FAT1 FAT4 FBLN1 FBLN5 FBLN7 FBN1 FCGBP FCN1 FCN2 FCN3 FCRL5 FERMT3 FETUB FGA FGB FGG FGL1 FHL1 FHOD1 FLII FLNA FN1 FN3K FNBP1L FREM2 FRMPD1 FYB1 G6PD GALK1 GANAB GAPDH GAS6 GC GDF15 GLRX3 GLTPD2 GNB2 GNB4 GNB5 GNL1 GNPTG GPD1 GPLD1 GPS1 GPT GPX1 GPX3 GPX4 GRB2 GREB1L GSR GTPBP1 GUCY1A1 GUCY1B1 H1-2 H1-5 H4C1 HABP2 HAGH HBA1 HBB HBD HBG2 HCLS1 HDAC6 HEXA HGS HLA-A HLA-C HMCN2 HMGB2 HNRNPD HNRNPK HP HPCA HPR HPSE HPX HRG HSD17B4 HSP90AA1 HSP90AB1 HSP90B1 HSPA1A HSPA5 HSPA8 HSPB1 HSPD1 HSPG2 HTRA1 HYAL1 HYOU1 IDH1 IFT56 IGF1 IGF2 IGFALS IGFBP1 IGFBP2 IGFBP3 IGFBP4 IGFBP5 IGFBP6 IGLL5 IHH IL6R ILK IMPA1 INF2 INHBC IPO5 IQGAP1 IQGAP2 ISLR ITGA11 ITGA2B ITGB1 ITGB3 ITIH1 ITIH2 ITIH3 ITIH4 ITLN1 JCHAIN KIF2A KIF5B KLKB1 KNG1 KPNB1 LAMC1 LARS1 LASP1 LBP LCAT LCP1 LCP2 LDHA LDLRAP1 LFNG LGALS1 LGALS3 LGALS3BP LGALSL LIMS1 LINS1 LIPC LMAN2 LPA LPL LRP1 LSR LTA4H LTBP1 LTF LUM LYPLA1 LYZ MAN1A1 MAN2A1 MAP2K2 MAPK14 MAPK3 MAPRE1 MAPRE2 MARCO MASP1 MASP2 MBL2 MGLL MGP MINDY1 MINPP1 MMP2 MMP3 MMP7 MMP9 MMRN1 MNDA MOB1A MPO MPP1 MRC1 MSN MST1 MTHFD1 MYH9 MYL12A MYL6 MYL9 MYLK NAE1 NAGLU NAP1L1 NAP1L4 NAPA NBEAL2 NCKAP1L NEXN NHLRC2 NID1 NID2 NOTCH2 NOTUM NPEPPS NRP2 NSFL1C NUCB1 NUDT5 OAF OIT3 OLFM1 OLFML3 OMD ORM1 ORM2 OSBP OXSR1 P4HB PABPC1 PACSIN2 PAFAH1B3 PAICS PAK2 PAM PAPLN PARVB PCBP2 PCDH1 PCDH12 PCDH18 PCOLCE PCOLCE2 PCSK6 PCSK9 PCYOX1 PDCD10 PDCD6IP PDE5A PDGFC PDGFD PDIA3 PDIA4 PDIA5 PDIA6 PDLIM1 PDLIM5 PDLIM7 PEF1 PF4 PFKL PFKM PFKP PGLYRP2 PGM1 PGP PIGR PIP4K2A PIP4K2B PKLR PKM PLA2G7 PLEC PLEK PLG PLIN3 PLTP PLXDC2 PMVK PON1 PON3 POSTN PPBP PPIA PPIB PPM1A PPM1F PPP1CA PPP1R14A PPP1R3E PPP1R7 PPP1R9B PPP2R1A PPP2R5D PPP2R5E PPP3CA PPP6C PRDX1 PRDX2 PRDX4 PRDX6 PRG3 PRG4 PRKACB PRKAR1A PRKCB PRKCD PRKCSH PRKG1 PROC PROS1 PROZ PRTN3 PRUNE1 PSAP PSMA1 PSMA2 PSMA3 PSMA4 PSMA5 PSMA6 PSMA7 PSMB1 PSMB2 PSMB3 PSMB4 PSMB6 PSMB7 PSMB8 PSMC1 PSMC2 PSMC4 PSMC5 PSMD1 PSMD3 PSMD5 PSMD8 PSMD9 PSME1 PSME2 PTBP1 PTK2 PTPN12 PTPN6 PURA PXDN PYGB PZP QPCT QSOX1 RAB10 RAB14 RAB27B RAB6A RAC1 RAC2 RAD23B RAN RANBP1 RAP1B RAP1GDS1 RARRES2 RASGRP2 RBP4 RCN1 REEP6 RELN RENBP RHOC RHOG RNASE3 RNASE4 RNH1 RPS20 RSU1 S100A8 S100A9 SAA2 SAA4 SAR1A SAR1B SCG2 SCG3 SCRN1 SDF4 SEC31A SELENBP1 SELENOP SERPINA1 SERPINA10 SERPINA11 SERPINA3 SERPINA4 SERPINA5 SERPINA6 SERPINA7 SERPINB9 SERPINC1 SERPIND1 SERPINE2 SERPINF1 SERPINF2 SERPING1 SFN SGTA SHBG SKAP2 SLC38A2 SLC38A6 SLC4A1 SLPI SNCA SND1 SNX2 SOD3 SORD SPARC SPARCL1 SPATA16 SPP1 SPP2 SPTB SPTBN1 SRC SRGN SRI ST13 ST6GAL1 STAB1 STAT3 STAT5B STK10 STK24 STK25 STK38 STRAP STXBP2 SULT1A1 SUMO4 SUPT3H SVEP1 SYK SYTL4 TAGLN2 TAOK1 TAOK3 TCP1 TECTA TF TFPI TFRC TGFB1 TGFB1I1 TGFBI TGFBR3 THBS1 THBS3 THBS4 TIMP1 TIMP2 TJP2 TKFC TLN1 TMED8 TNIK TPD52L2 TPM1 TPM3 TPM4 TPP1 TREML1 TRIM33 TRIP10 TSKU TTR TUBA1B TUBB TUBB4B TXN TYMP UBA52 UBA7 UBASH3B UBQLN1 UGGT1 UGP2 UNC13D UNC45A USO1 USP15 USP5 VASP VCAM1 VCL VCP VIM VPS26B VPS33B VPS35 VPS37A VPS4A VTN VWF WBP2 WDR1 WDR44 XPNPEP1 XPO1 YBX3 YWHAB YWHAE YWHAG YWHAH YWHAZ ZYX

Column: Table_1.xlsx-Table_S1-CD55
Caption: CD59, IGHA2, APP and ANXA5, mainly belong to antimicrobials category ( Figure 1B and **Table S1**)  The immune categories of DEPs identified in IgG4-RD and HC in salivary by using IMMPORT database  Click here for additional data file
Genes (52): ANXA2 ANXA5 APP C5 CA1 CA2 CAND1 CD59 CD81 CD82 COL14A1 CPB2 CPNE3 CR1 CYTH1 DDX1 DLD DPP7 ECH1 EHD1 FCGR3B FPR2 HK3 HSPA9 HSPB1 IST1 ITIH2 LAMB2 LGALS3 LYPD3 MDH2 MYO1F NPC2 PARK7 PEBP1 PSAT1 QSOX1 RPL12 RPLP2 RPN2 RPS3 S100A4 SERPINF2 SKP1 SNX18 SPRR2A TMEM40 TNNT3 TP53I3 TYROBP VCP YWHAG

Column: Table_3.xlsx-A_HC-Gene
Caption: ACAP2 expression was also decreased in Head and neck group compared with HCs ( **Table S3**)  DEPs identified in the comparisons between IgG4-RD with four subgroups and HC  Click here for additional data file
Genes (32): APBB1IP CA1 CADM4 CD55 CD81 CD82 CLU DLD DMBT1 ETFA ETFB FCGR3B IST1 JCHAIN LCN2 LYPD3 MDH2 PIGR PRDX2 PRDX3 PSMB5 PSMB8 PTPRS QSOX1 RAB44 RPN2 S100A12 SLPI SNX18 TP53I3 YWHAE YWHAG

Column: Table_3.xlsx-B_HC-Gene
Genes (45): ACAT1 AFM AK2 AMY1A ANXA2 ANXA5 APOB C6 CARD16 CD55 CDH5 COL1A1 CTBP1 DDAH1 FAH FUT8 GDI1 GLIPR2 GLOD4 GPX3 GSS HCLS1 HNRNPM KLK8 LPO MYDGF MYO1C PARK7 PEBP1 PGM3 PRCP RAB11FIP1 S100A11 S100A9 SEPTIN2 SHROOM3 SLC44A4 SNX18 TMPRSS11D TP53I3 TSPAN6 UBA6 VAT1 VCP VSIG10L

Column: Table_3.xlsx-C_HC-Gene
Genes (129): ACAP2 AFM AGTRAP AIF1 AMBP ANXA2 ANXA6 APEH APEX1 APOB APRT AQP5 ARF1 ASL ATG7 AZGP1 BLMH BPI CAPZA2 CAPZB CARD16 CASP14 CCT7 CHI3L1 CLTC CPNE3 CRNN CTSF CYCS DARS1 DCD DEFA3 DERA DNAJB9 DNAJC3 DPYD DPYSL2 ECI1 EEA1 EHD1 EIF2S1 ERO1B F11R FBP1 FCGR3B FKBP5 FUCA2 FUT6 GALM GAPDH GLOD4 GLRX GNS GOT2 GPX3 GRIPAP1 HEBP1 HIP1 HK3 HMGN1 HPX IL1RN IMPA1 IST1 LAMC1 LCN1 LCN2 LOC102724971 LTF LYPD3 LYZ MAN2B1 MAT2A MGAT1 MMP25 MMP8 MOB1A MSLN MUC1 MYDGF MYO1F NAPRT NDE1 NECTIN4 NONO NPC2 PAFAH1B3 PARK7 PCNP PEBP1 PFDN5 PGK1 PGM3 PPM1L PPP1R7 PPP4C PRSS22 PSAT1 PSMA2 PSMB9 RAB11FIP1 RAB5C RALA RETN RO60 RPL10A S100A12 S100A2 S100A4 S100A8 S100A9 SAFB SET SLPI STIP1 STOM TIMP1 TIMP2 TINAGL1 TP53I3 TPM3 TRIM29 TYMP TYROBP UFD1 ULBP2 VPS37B VTN WAS

Column: Table_3.xlsx-D_HC-Gene
Genes (36): A1BG A2M AGA APBB1IP APOA2 ARFIP1 ARG1 AZGP1 CA1 CD55 CP DLD EHD1 FN1 GALNS GRIP1 HBG1 HSPA8 IST1 ITIH2 KLHDC2 KNG1 LYPD3 LYZ MUC1 NPC2 RAB44 RTN4 S100A12 S100A8 S100A9 SLPI SNX18 VWF WFDC2 YWHAG

Column: fimmu-13-1026921.pdf-2-Protein
Genes (7): CA1 CPB2 CST4 DCD PARK7 PEBP1 TP53I3

Column: fimmu-13-1026921.pdf-6-PSMC2
Genes (6): ETHE1 HSPA8 PSMA3 PSMD3 SLPI TUBA1C

Column: Table_5.xlsx-Table_S5-Gene
Caption: and HCs in this study, we found a number of DEPs were overlapped ( **Table S5**)  Overlapped up DEPs in IgG4-RD patients in plasma in two datasets  Click here for additional data file
Genes (12): APOB APOD APOE CRP DSC2 FBLN5 FBLN7 FGL1 ITIH3 ITLN1 OIT3 VWF
